Source: Rummagene, which extracts columns of genes from supplementary tables. Genes are given as human symbols even where the study used another organism, and not in the table's order.

Genes (7): ENPP1 GAPDH HBEGF LILRB1 MXRA8 PTPRU TNFSF15
Column: sdata2017172.nxml--Primer_target
Caption: 0.4 μl ROX passive reference dye. Primer catalogue numbers (Qiagen, Manchester UK) are in **Table 4**  PCR primer catalogue numbersLILRB1TNFSF15HBEGFPTPRUENPP1MXRA8GAPDH

Paper: PMC5685158
